Paper: PMC11371712
Source: Rummagene, which extracts columns of genes from supplementary tables. Genes are given as human symbols even where the study used another organism, and not in the table's order.

Column: fphar-15-1377501.nxml-TABLE_3-mRNA
Genes (28): AVL9, CDH1, CLDN12, CTTNBP2NL, DDX3Y, EGR1, EPHA5, ERLIN2, FOS, GXYLT1, KRAS, NAA40, PGM2L1, PGP, PRKAA1, PROX1, PSD3, RGMB, SCAMP1, SCN4B, SLC12A7, SLC16A7, SOX2, SYNGR3, TRIM13, UBE2G1, VAPB, ZBTB41

Column: fphar-15-1377501.nxml-TABLE_4-mRNA
Genes (10): BDNF, CDH1, EGLN1, EGR1, FOS, IGF2, KRAS, MAPK8, PRKAA1, SOX2

Column: fphar-15-1377501.nxml-TABLE_4-mRNA_1
Genes (10): DUSP1, GNG7, HSPA13, KL, LIFR, NRIP1, PPP2R5E, VAPB, XIAP, YKT6

Column: fphar-15-1377501.nxml-TABLE_4-mRNA_2
Genes (10): CDK5R1, CLOCK, GJA1, HIF1AN, NSF, RAB6B, RGMB, SMAD9, TAF9B, UBQLN2
